Source: Rummagene, which extracts columns of genes from supplementary tables. Genes are given as human symbols even where the study used another organism, and not in the table's order.

Genes (14): TAF8, TAF1, TAF12, TBP, TAF7, TAF3, TAF4, TAF6, TAF13, TAF11, TAF5, TAF9, TAF10, TAF2
Column: nihms757567.nxml--TFIID_subunit
Caption: with the ~300 kDa of structured TAF domains that have yet to be localized (**Extended Data Table 1**)  Summary of TFIID subunitsTBPTAF1DUF3591aDouble bromobTAF2TAF3Plant homeobTAF4Histone foldb,cTAF5N-terminal 2b,cWD40 repeatb,cTAF6HEAT-like repeata,cTAF7TAF8TAF9TAF10TAF11TAF12TAF13

Paper: PMC4856295
